Gene lists read by software from the paper's tables and supplementary files (Rummagene). Names were converted to human gene symbols, whatever the organism studied; row order is not kept.

Genes (475): ABCC3, ABCC4, ABCC5, ABCE1, ABHD12, ABTB1, ACADVL, ACAP3, ACE2, ACHE, ACSL6, ADA, ADA2, ADAMTS7, ADCK5, ADIRF, AGR2, AHCYL2, AKAP17A, AKAP8L, AKR1C2, AKR1C3, ALDH1B1, ALDH5A1, ALS2CL, AMDHD2, AMER1, AMN, ANAPC1, ANKRD9, AP1G2, APBB3, AQP1, AQP5, ARFGAP1, ARHGAP11A, ARHGAP33, ARHGAP40, ARRDC1, ARSA, ATG4B, ATP10B, BAIAP2L2, BAIAP3, BARD1, BCL2, BHLHE40, BICDL2, BIRC3, BMP1, BMP3, BPIFB1, BRAT1, BRME1, BTBD19, C12orf75, C16orf89, C6orf58, CAMK4, CAMSAP3, CAPN2, CAPN8, CARD16, CASP1, CASP5, CASP8, CASP9, CCDC88B, CCL20, CCL25, CCND1, CCR6, CCS, CDCA5, CDCA7, CDH16, CDK1, CDK3, CELF2, CENATAC, CFAP97, CFI, CHAF1A, CHEK1, CHGB, CHKB, CHRAC1, CHST6, CIAO3, CKAP2L, CNTNAP2, COL6A5, CRACR2B, CRELD1, CTSF, D2HGDH, DCAF15, DDX56, DEFA5, DEFA6, DGKQ, DISP2, DMAP1, DTL, DTX3L, DVL1, E2F5, E2F8, ECHDC2, EFCC1, EFHC1, EGFL7, EHBP1L1, EME2, ENDOD1, ENGASE, ENKUR, ENOPH1, EPHB6, EPS8L1, EPSTI1, ERICH5, ETV4, EXOC3L4, FADS6, FAM111B, FAM193B, FAM81A, FASTK, FBF1, FBXL6, FBXL8, FBXO27, FBXO44, FDXR, FGFR3, FKBP2, FMOD, FOXN3, FUT1, FUT9, FXYD3, G6PC1, GABRE, GABRP, GAL3ST1, GALNS, GALNT5, GALNT8, GAS2L3, GAST, GDA, GDPD3, GEMIN4, GINS2, GIPR, GLIS3, GLTPD2, GMPR, GP2, GPCPD1, GPT, GPX2, GSTA1, GUCA2A, GUCY1A1, H1-2, HABP2, HAP1, HAPLN4, HCN3, HCN4, HDAC10, HEXD, HGD, HIF1A, HMGB3, HOOK2, HPGDS, HSPB1, HTR4, IARS1, ID3, IFI44, IGHMBP2, IL17RC, IL7, IL7R, INPP5E, INPP5J, IQSEC2, IRAG2, ITGA10, ITLN2, JMJD7-PLA2G4B, KIF12, KIFC2, KITLG, KL, KLF10, KLF12, KLHL17, LAMA5, LBR, LCN2, LDAF1, LETM1, LGR5, LIN37, LIPF, LIPG, LMNB1, LMO4, LMTK1, LPGAT1, LPIN3, LRCH4, LRIG3, LRRC3, LRWD1, LSMEM1, LY6G5B, LYAR, LZTS3, MALL, MAP2K2, MAP7, MAPK8IP3, MASP1, MCF2L, MCM4, MED12L, MEX3C, MFGE8, MICALL2, MID1, MIGA2, MLPH, MMP11, MMP24, MMP24OS, MMS22L, MOGAT3, MON1A, MPI, MROH6, MRPL55, MT1E, MT1F, MT1G, MT1H, MT1M, MT1X, MT2A, MTAP, MTHFD1, MTHFS, MUC1, MUC2, MUC6, MUCL3, MYB, MYL5, MYL9, MYPOP, MYRF, MZF1, NAA40, NAGPA, NAV2, NCOA7, NCR3LG1, NDE1, NECAB3, NEK10, NFATC4, NFE2L3, NHERF4, NLRX1, NOLC1, NOTCH4, NOXA1, NPDC1, NQO2, NR1I3, NR2C2, NT5C, NT5E, OGFOD2, OLFM4, OPLAH, OSBPL7, OSBPL8, OTOP3, PAICS, PARP11, PC, PCK2, PCNA, PCSK4, PCYOX1L, PDIA2, PDK4, PDX1, PGC, PHGR1, PHLDB1, PHYKPL, PIDD1, PIGQ, PIK3CG, PILRA, PILRB, PKD1, PLA2G2A, PLA2G4B, PLA2G6, PLSCR3, PLXNA3, PM20D2, PMEPA1, PNP, PNPLA7, POFUT2, POLE4, POLR2H, POLRMT, POU2F3, PPAT, PRDX5, PRKDC, PROM1, PRR4, PSTPIP2, PTBP3, PUM1, PWWP3A, RAD9A, RAPGEF6, RASIP1, RASSF3, RCN3, RDH5, REG1A, REG3A, RGS11, RHOB, RHOBTB3, RHOD, ROGDI, RORC, RSAD2, RTEL1, S100A6, SACK1D, SAMD11, SAMD5, SCIN, SCT, SCUBE1, SCYL2, SDR39U1, SEH1L, SELENOO, SELENOW, SEMA3B, SEMA6C, SERPINA4, SERPINA5, SESN3, SFI1, SFXN5, SGSM3, SH2D7, SH3GLB2, SHANK3, SHROOM1, SIRT7, SKIC2, SLC16A9, SLC23A3, SLC25A15, SLC33A2, SLC38A1, SLC38A11, SLC39A11, SLC4A7, SLC51B, SLC60A1, SLC67A1, SMIM31, SMPDL3B, SMUG1, SNRNP70, SNX21, SOD3, SP4, SP6, SPHK2, SPINK4, SPIRE2, SPON2, SPPL2B, SSH3, ST20-MTHFS, STK36, SYCP2, SYT13, SYT8, TAF1C, TAF4B, TAP1, TBX2, TCN1, TEPSIN, TEX10, TFF2, TGM2, THAP1, TLR3, TMEM144, TMEM175, TMEM184A, TMEM54, TMEM74B, TMEM87B, TNC, TNFRSF14, TNFRSF21, TP53I13, TP53I3, TPCN2, TRABD2A, TRAPPC14, TRIM3, TRIM47, TRIM66, TRPM4, TRPT1, TRPV1, TSNARE1, TST, TTC36, TUBB, UCKL1, UNC119, UNC5B, UNG, UTRN, VILL, VPS9D1, VSIG2, VWA7, WDHD1, WDR97, WNT11, WNT9B, XRN1, YES1, YJU2B, YPEL3, ZBED6, ZBTB38, ZBTB7B, ZFTRAF1, ZFYVE21, ZG16B, ZNF211, ZNF213, ZNF367, ZNF444, ZNF512B, ZNF513, ZNF688, ZNF692
Column: 41598_2020_64137_MOESM2_ESM.xlsx-Supplemental_table_1-Unnamed_0
Caption: Supplementary Table S1

Genes (475): ABCC3, ABCC4, ABCC5, ABCE1, ABHD12, ABTB1, ACADVL, ACAP3, ACE2, ACHE, ACSL6, ADA, ADA2, ADAMTS7, ADCK5, ADIRF, AGR2, AHCYL2, AKAP17A, AKAP8L, AKR1C2, AKR1C3, ALDH1B1, ALDH5A1, ALS2CL, AMDHD2, AMER1, AMN, ANAPC1, ANKRD9, AP1G2, APBB3, AQP1, AQP5, ARFGAP1, ARHGAP11A, ARHGAP33, ARHGAP40, ARRDC1, ARSA, ATG4B, ATP10B, BAIAP2L2, BAIAP3, BARD1, BCL2, BHLHE40, BICDL2, BIRC3, BMP1, BMP3, BPIFB1, BRAT1, BRME1, BTBD19, C12orf75, C16orf89, C6orf58, C8orf44-SGK3, CAMK4, CAMSAP3, CAPN2, CAPN8, CARD16, CASP1, CASP5, CASP8, CASP9, CCDC88B, CCL20, CCL25, CCND1, CCR6, CCS, CDCA5, CDCA7, CDH16, CDK1, CDK3, CELF2, CENATAC, CFAP97, CFI, CHAF1A, CHEK1, CHGB, CHKB, CHRAC1, CHST6, CIAO3, CKAP2L, CNTNAP2, COL6A5, CRACR2B, CRELD1, CTSF, D2HGDH, DCAF15, DDX56, DEFA5, DEFA6, DGKQ, DISP2, DMAP1, DTL, DTX3L, DVL1, E2F5, E2F8, ECHDC2, EFCC1, EFHC1, EGFL7, EHBP1L1, EME2, ENDOD1, ENGASE, ENKUR, ENOPH1, EPHB6, EPS8L1, EPSTI1, ERICH5, ETV4, EXOC3L4, FADS6, FAM111B, FAM193B, FAM81A, FASTK, FBF1, FBXL6, FBXL8, FBXO27, FBXO44, FDXR, FGFR3, FKBP2, FMOD, FOXN3, FUT1, FUT9, FXYD3, G6PC1, GABRE, GABRP, GAL3ST1, GALNS, GALNT5, GALNT8, GAS2L3, GAST, GDA, GDPD3, GEMIN4, GINS2, GIPR, GLIS3, GLTPD2, GMPR, GP2, GPCPD1, GPT, GPX2, GSTA1, GUCA2A, GUCY1A1, H1-2, HABP2, HAP1, HAPLN4, HCN3, HCN4, HDAC10, HEXD, HGD, HIF1A, HMGB3, HOOK2, HPGDS, HSPB1, HTR4, IARS1, ID3, IFI44, IGHMBP2, IL17RC, IL7, IL7R, INPP5E, INPP5J, IQSEC2, IRAG2, ITGA10, ITLN2, JMJD7-PLA2G4B, KIF12, KIFC2, KITLG, KL, KLF10, KLF12, KLHL17, LAMA5, LBR, LCN2, LDAF1, LETM1, LGR5, LIN37, LIPF, LIPG, LMNB1, LMO4, LMTK1, LPGAT1, LPIN3, LRCH4, LRIG3, LRRC3, LRWD1, LSMEM1, LY6G5B, LYAR, LZTS3, MALL, MAP2K2, MAP7, MAPK8IP3, MASP1, MCF2L, MCM4, MED12L, MEX3C, MFGE8, MICALL2, MID1, MIGA2, MLPH, MMP11, MMP24, MMP24OS, MMS22L, MOGAT3, MON1A, MPI, MROH6, MRPL55, MT1E, MT1F, MT1G, MT1H, MT1M, MT1X, MT2A, MTAP, MTHFD1, MTHFS, MUC1, MUC2, MUC6, MUCL3, MYB, MYL5, MYL9, MYPOP, MYRF, MZF1, NAA40, NAGPA, NAV2, NCOA7, NCR3LG1, NDE1, NECAB3, NEK10, NFATC4, NFE2L3, NHERF4, NLRX1, NOLC1, NOTCH4, NOXA1, NPDC1, NQO2, NR1I3, NR2C2, NT5C, NT5E, OGFOD2, OLFM4, OPLAH, OSBPL7, OSBPL8, OTOP3, PAICS, PARP11, PC, PCK2, PCNA, PCSK4, PCYOX1L, PDIA2, PDK4, PDX1, PGC, PHGR1, PHLDB1, PHYKPL, PIDD1, PIGQ, PIK3CG, PILRA, PILRB, PKD1, PLA2G2A, PLA2G4B, PLA2G6, PLSCR3, PLXNA3, PM20D2, PMEPA1, PNP, PNPLA7, POFUT2, POLE4, POLR2H, POLRMT, POU2F3, PPAT, PRDX5, PRKDC, PROM1, PRR4, PSTPIP2, PTBP3, PUM1, RAD9A, RAPGEF6, RASIP1, RASSF3, RCN3, RDH5, REG1A, REG3A, RGS11, RHOB, RHOBTB3, RHOD, ROGDI, RORC, RSAD2, RTEL1, S100A6, SACK1D, SAMD11, SAMD5, SCIN, SCT, SCUBE1, SCYL2, SDR39U1, SEH1L, SELENOO, SELENOW, SEMA3B, SEMA6C, SERPINA4, SERPINA5, SESN3, SFI1, SFXN5, SGSM3, SH2D7, SH3GLB2, SHANK3, SHROOM1, SIRT7, SKIC2, SLC16A9, SLC23A3, SLC25A15, SLC33A2, SLC38A1, SLC38A11, SLC39A11, SLC4A7, SLC51B, SLC60A1, SLC67A1, SMIM31, SMPDL3B, SMUG1, SNRNP70, SNX21, SOD3, SP4, SP6, SPHK2, SPINK4, SPIRE2, SPON2, SPPL2B, SSH3, ST20-MTHFS, STK36, SYCP2, SYT13, SYT8, TAF1C, TAF4B, TAP1, TBX2, TCN1, TEPSIN, TEX10, TFF2, TGM2, THAP1, TLR3, TMEM144, TMEM175, TMEM184A, TMEM54, TMEM74B, TMEM87B, TNC, TNFRSF14, TNFRSF21, TP53I13, TP53I3, TPCN2, TRABD2A, TRAPPC14, TRIM3, TRIM47, TRIM66, TRPM4, TRPT1, TRPV1, TSNARE1, TST, TTC36, TUBB, UCKL1, UNC119, UNC5B, UNG, UTRN, VILL, VPS9D1, VSIG2, VWA7, WDHD1, WDR97, WNT11, WNT9B, XRN1, YES1, YJU2B, YPEL3, ZBED6, ZBTB38, ZBTB7B, ZFTRAF1, ZFYVE21, ZG16B, ZNF211, ZNF213, ZNF367, ZNF444, ZNF512B, ZNF513, ZNF688, ZNF692
Column: 41598_2020_64137_MOESM2_ESM.xlsx-Supplemental_table_1-Unnamed_14
Caption: Supplementary Table S1

Genes (24): ABCG5, ABCG8, BCL2, BIRC3, CASP1, CASP8, CASP9, CCL20, CCR6, CHEK1, DEFA6, GUCA2A, LCN2, LGR5, LPIN3, MT1E, MT1M, NPC1L1, OCLN, OLFM4, PDX1, REG3G, TJP1, WNT11
Column: 41598_2020_64137_MOESM1_ESM.docx-0-Gene
Caption: DESeq. 2 analysis with a false discovery rate (FDR) cutoff of ≤ 0.05 (Table **S1**)  Supplementary information

Genes (19): SLC30A1, SLC30A10, SLC30A2, SLC30A3, SLC30A4, SLC30A5, SLC30A6, SLC30A7, SLC30A9, SLC39A1, SLC39A10, SLC39A11, SLC39A12, SLC39A13, SLC39A14, SLC39A5, SLC39A6, SLC39A7, SLC39A8
Column: 41598_2020_64137_MOESM1_ESM.docx-1-Symbol
Caption: DESeq. 2 analysis with a false discovery rate (FDR) cutoff of ≤ 0.05 (Table **S1**)  Supplementary information

Paper: PMC7198580
